Paper: PMC11503830
Source: Rummagene, which extracts columns of genes from supplementary tables. Genes are given as human symbols even where the study used another organism, and not in the table's order.

Column: animals-14-02934.nxml-Table_2-Name
Genes (6): CAT, IGFBP5, IL1A, IL2, IL6, SOD1
